Paper: PMC416470
Gene lists read by software from the paper's tables and supplementary files (Rummagene). Names were converted to human gene symbols, whatever the organism studied; row order is not kept.

Column: gb-2004-5-5-r34.nxml--Unnamed_0
Caption: the same filtering conditions (±1.3-fold-change cutoff and p < 0.05). As shown in Table **4**  Comparison of candidate gene list generated by multi-species cross-platform analysis with that obtained using a single-experiment analysisGene IDTCF21ADPRHAREGS100A9ESTIL-13GAPDLGALS3YWHAZKCNJ6CXCR4CCL2BHLHB2GJA-1AQP-1GADD45AMAT2AADMRCDKN1APRKAR2AGABRDTNFSF6F3IFRD1GCH1CEBPDNPY1RSLC2A3DNAJA1BAIAP3IL-6PSMB5GBP2CYCSCD2EIF2S1CD79BENSALATRPLP2ARPC4NOS1EGFRP4HA1PAI-1ATF3RAB5AIL1R2BTG1HSPA8CEBPBARG2MYBPHCOX1MST1FGAACADLTFF2PLCG2PLAAPDHBBTG2IL-1BAIF1XCL1PLAURGCLCOther ALI-related genesSP-CODC-1SP-BACESP-DTGFAIL-8TNFA
Genes (70): CDKN1A, ADPRH, TFF2, CEBPD, SLC2A3, ARPC4, FASLG, PDHB, YWHAZ, TGFA, ENSA, XCL1, IL13, S100A9, MYBPH, MINDY4, BTG1, AIF1, PLAUR, CCL2, EIF2S1, RPLP2, CD2, SFTPC, GADD45A, CXCR4, NOS1, PSMB5, ARG2, LAT, CEBPB, TCF21, F3, BAIAP3, CYCS, PLCG2, ACKR5, MT-CO1, MST1, LGALS3, GBP2, FGA, RAB5A, BHLHE40, SFTPD, HSPA8, DNAJA1, ATF3, BTG2, PRKAR2A, IL6, GAPDH, AREG, MAT2A, IFRD1, GCLC, NPY1R, PLAA, KCNJ6, GABRD, CD79B, TNF, ACADL, SERPINE1, SFTPB, P4HA1, EGFR, GCH1, IL1R2, ACE
